Paper: PMC13532580
Gene lists read by software from the paper's tables and supplementary files (Rummagene). Names were converted to human gene symbols, whatever the organism studied; row order is not kept.

Column: fcag264_supplementary_data.pdf-48-geneid
Genes (91): ACADVL, ACOT11, ADGRV1, AGFG1, AHCTF1, ANKRD17, APBB1, ASPH, ATP13A3, ATP2B1, CALD1, CAMK2D, CAMSAP2, CAPZA1, CDC123, CEP95, CHL1, CLIP4, CNKSR2, DAPK1, DDX42, DGKI, DTNA, EIF2B4, ELMOD1, ENOSF1, ERRFI1, FABP3, FBXO9, FMNL2, FYRD1, GLS, HECTD2, HECW1, IARS1, IGSF8, JMJD1C, KLHDC3, KMT2A, LGI1, MACF1, MAGI2, MBD1, MPHOSPH6, NAMPT, NEBL, NEDD4L, NSMAF, OGT, PAQR3, PARP2, PDE8A, POLR3A, PREPL, PRKAG2, PRPF40B, PSMD2, PSME4, RAPGEF2, RAPGEF5, RNF19A, RUFY2, RYR2, SEC61A2, SECISBP2, SGIP1, SLC14A1, SLC35F5, SLC4A10, SLC6A6, SMARCC2, SNRPA1, SORBS1, SPG11, SPTBN4, STRADB, STRBP, STXBP5L, SYNE1, SYNPO2, THAP7, TMX2, TRIM9, TRIO, TTC19, UBXN1, UBXN4, UHRF2, USP47, ZNF483, ZNF638

Column: fcag264_supplementary_data.pdf-49-ENSG00000103342
Genes (90): AAMP, ADAM23, ADAM9, AFG3L2, AHCYL1, AMD1, ANKRD36, ANKS1B, API5, APPL2, ARHGAP21, ARRDC3, ATG2B, BBS2, CACNA2D1, CDC16, CDC42BPA, CELF1, CHD2, CLASP2, CLDND1, CLK4, CNKSR2, DCLK1, DGKI, DLG2, DRP2, DTNA, EIF4H, ELL2, EPC1, FHL1, FKBP4, GAD1, GATD1, GFAP, GLS, GNPTAB, HECTD4, HERC1, HERC4, ILKAP, INPP5F, IRAG1, JMJD1C, KCTD3, KMT5B, KYAT3, LUC7L3, MARCHF6, METTL9, MICALL2, NAXD, NCBP1, NF1, NFIA, NPL, NRCAM, NTRK3, NUCLEOLIN, NUDT6, OPHN1, PAFAH1B1, PALLD, PCNT, PHF10, PIEZO1, PPP2R2B, PSME4, PTPN5, PYGB, RAPGEF2, RBM5, REV1, RNF149, SH3BP5, SLC20A1, SNRPA1, SORBS1, TACC1, TRIO, TRIP12, TXNIP, UNC13A, USP34, VPS13A, YTHDC2, ZFYVE21, ZNF37A, ZNF638

Column: fcag264_supplementary_data.pdf-50-ENSG00000164124
Genes (91): ABI1, ACTN2, ADGRB2, AGBL5, ANK2, ANKRD36, ANKS1B, ANXA11, ANXA7, ARAP2, ARHGAP26, ARHGAP32, ARHGEF12, ASPH, ATG2B, ATP8A1, CACNA1E, CACNB4, CALD1, CCNH, CIT, CKAP5, CLMN, CNKSR2, DCTN2, DOCK3, DOCK5, DTNA, ELL2, ELP2, EML5, ENTPD4, ERRFI1, GAD1, GATM, GFAP, GPHN, HGS, IFT38, ILKAP, IRAG1, ITPR1, KALRN, LGI4, MAPK8IP3, MARS1, NDUFA10, NEMF, NFASC, NFX1, NIFK, OPHN1, PCLO, PDE4D, PITRM1, PKD2, PLEKHH1, PLK2, PNP, PNPLA6, PRPF40B, PSME4, RABGAP1, RUFY2, RYR2, SARS1, SART3, SETD5, SGIP1, SLC35F5, SLK, SORBS1, STAG3, TAF11, TDRP, TENT2, TPM1, TRIM9, UBE3A, UNC50, VCAN, VMP1, VPS13D, WDR33, YLPM1, ZMAT1, ZNF506, ZNF638, ZNF714, ZRANB2, ZZEF1

Column: fcag264_supplementary_data.pdf-51-ENSG00000114948
Genes (67): ABLIM1, ACADVL, ANKRD36, ARFGAP2, ARMC2, BIN1, CCP110, CNOT9, CRACDL, DAZAP1, DCLK1, DGKI, DLG1, DLGAP1, DONSON, DPP10, DPY19L3, DRC2, DTNA, DYNC2LI1, EIF5B, EMP1, EXOSC3, FARSB, FMN2, FRMD5, FYN, GABRG2, HBS1L, HECTD2, HERC1, HNRNPK, ILK, INTS11, KDM1A, KIF3A, LGI1, LRRFIP2, LTV1, MAPK10, MCL1, MED6, MFN2, NARS1, NEDD4L, NFASC, NHLRC3, NRDC, PCYT1B, PHF21A, PNISR, PTPN5, PTPRN, RAB24, RNF34, RYR2, SGIP1, SLC35F5, SLC39A13, SNF8, TIMP3, TMEM165, TRMT11, TXNIP, UBR5, UNC80, USO1

Column: fcag264_supplementary_data.pdf-52-geneid
Genes (83): A2M, AGRN, ANKRD26, ANKRD37, ARHGEF7, ATP8B2, BLTP1, CAMK2A, CAMK2G, CCDC14, CEP43, CHKA, CLASP1, CLK1, CNTNAP4, CPAP, CZIB, DDX5, DENND5A, DLG1, DNM2, DYNC2H1, DYNC2LI1, EPM2AIP1, ERI2, EXOC1, EXOC7, EXTL1, FRMD4A, GFAP, GLB1L2, GLRB, GRAMD1B, GRIA4, GSTK1, HAX1, ITPR1, KCNJ9, KDM5D, KIF21B, LEPR, LIMCH1, MAP2, MAP3K5, MAX, MDM4, MED13, MOSPD2, MPHOSPH9, MSH2, MTR, NAV3, NR4A1, NRXN1, PER1, PFKFB2, PLK2, POMT1, PON2, RAD52, RAPGEF3, RASGRF2, RBL2, RECQL, RPS6KL1, SEMA6D, SH3GLB2, SLC25A12, SLC25A39, SORL1, SREBF1, SRGAP2, TFRC, THRAP3, TM6SF1, TMEFF2, TTN, UBA6, UGGT2, ULK3, ZNF276, ZNF559, ZNF680

Column: fcag264_supplementary_data.pdf-62-Symbol
Genes (25): ABLIM1, ACTN2, ANK2, BIN1, CACNA2D1, CALD1, CAMK2D, CAPZA1, CLMN, DLG1, FMN2, FMNL2, MACF1, MICALL2, NEBL, NEDD4L, OPHN1, PALLD, PDE4D, RYR2, SORBS1, SPTBN4, SYNE1, SYNPO2, TPM1

Column: fcag264_supplementary_data.pdf-63-Gene
Genes (86): ADAD2, ANXA2, APBB1IP, APOL4, ARC, ARRDC3, CBLN1, CCL2, CD163, CDH5, CDHR1, CDKN1A, CENPO, CETP, CLCF1, COL6A5, CXCL1, DNAJC15, DUSP5, EDN1, EGR4, EMP1, ENTHD1, EPHA2, EVA1C, F2RL1, FAM111B, FBLIM1, FKBP5, FOSL1, FPR1, FPR2, GADD45A, GADD45B, GIPC3, GNL1, GRHL3, HMGB2, HSPA6, ICAM1, IFITM3, IL18R1, IL33R, KIAA0040, KIF19, LIF, LMCD1, MAFF, MEOX1, MFHAS1, MGAM, MT1A, NPAS4, NPPA, NPTX2, NUP210L, ODC1, OPN1SW, OSMR, PCSK1, PDPR, PLCB2, PTGS2, PYGM, RCSD1, RFX5, RNF122, S100A9, SELE, SERPINA3, SERPINA5, SERTAD1, SFN, SLC16A6, SLC25A25, SLC30A2, SLC7A2, SOCS3, SRPX2, STEAP4, THBS1, TIPARP, TNFRSF12A, UNC13C, XIRP1, ZNF442

Column: fcag264_supplementary_data.pdf-64-ERRFI1
Genes (78): AASDH, ABCC3, ATP6V0A4, BAG3, BPIFA1, C11orf91, C1orf87, C2CD4A, CD33, CD44, CDH16, CNTNAP3, COL4A1, CRISPLD2, CSF3, CSRNP1, CXCL11, CYSLTR1, DMKN, EIF2S3B, EMP3, ENTPD1, F2R, F3, FAT4, FCGR3B, FOSL2, GBP1, GBP2, GPR3, HELZ2, IL6, IRF1, ITGA5, KCTD19, KDELR3, LAMC2, LDHC, LHFPL1, LOXL2, LPAR6, MILR1, MPEG1, MT1X, MT2A, MYBPH, MYC, PBK, PDLIM1, PLCD4, PNPLA5, RANBP17, RELT, S100A10, S100A8, SECTM1, SERPIND1, SERPING1, SERPINH1, SERTAD2, SLC11A1, SLC6A6, SPAAR, SPOCD1, TASL, TENT5B, TET3, TFCP2L1, TGFBI, TIMP1, TPST1, TRAF3IP3, TUBB6, UGDH, VIT, ZNF470, ZNF525, ZNF718

Column: fcag264_supplementary_data.pdf-65-NFIL3
Genes (84): A2M, ACKR1, ADAMTSL4, ADGRG5, AGMO, ANGPTL4, AOAH, AQP10, ARAP3, ATXN1L, AZGP1, BMP2, BMP6, BMP8B, CANX, CCDC141, CCN2, CHI3L1, CLEC17A, COPZ2, CPED1, CXCL10, DNAJB5, DNAJC9, DUOX1, FAM163A, FCER2, FNDC9, FZD6, GGT5, GP1BA, GRK5, GUCY2D, H3C2, HPGDS, HS3ST2, IFITM1, IQGAP3, ITGAL, ITGB3, KCTD21, LAMB4, LDLR, LOXHD1, LTBP2, LYPD3, MAML1, MAP3K6, METAP1D, MMP19, MPZL2, MSL3, MT1M, MTHFD2, NCMAP, NEMP2, PDLIM4, PIMREG, PLAC8, PLOD2, PLP2, PRX, PSME4, PTAFR, PTGIR, RDH10, RUNDC1, SELPLG, SLC12A1, SLC4A5, SOD2, SPSB1, STAT1, STX11, TAL1, TFEC, TLNRD1, TLR2, TM4SF1, TPK1, TPM4, TRIM26, UBAP1, VCL

Column: fcag264_supplementary_data.pdf-66-ENPEP
Genes (84): ADRA2B, ANXA1, ARID5A, B3GLCT, BCL2A1, C1S, C1orf141, C1orf54, C7orf25, CALCA, CCNYL1, CHI3L2, CHSY1, CLEC7A, CLEC9A, CLRN1, CNN2, COL8A1, CRHR2, CRISPLD1, DOCK2, DOCK8, DUSP15, EDN3, EGR2, EGR3, ETV3, FEM1C, FMOD, FREM3, GEM, GPR176, GPR4, HMGN2, HOOK3, HSPG2, IGSF9B, IL1B, INPP1, ITGAM, ITPKC, KCNJ15, KCNMB4, KIF20A, KIF26B, KIF2B, LHFPL6, MCEMP1, MDK, MLKL, MMP9, MROH8, MYOZ2, NLRP1, NRSN1, OTULINL, P2RY13, PDPN, PIK3C2G, PIM1, PKHD1L1, PLK3, POTEJ, PTPN1, RELB, RRAD, S100A6, SERPINB1, SERPINB8, SGMS2, SIK2, SLC13A4, SLC22A3, SLC39A14, STIL, STK4, SUSD3, TM9SF4, TMT1B, TNS3, XBP1, ZBTB21, ZNF132, ZNF616

Column: fcag264_supplementary_data.pdf-67-GPR32
Genes (77): ABCG2, ADAM28, ADGRG2, ANKRD1, APOL6, ARSG, BCO1, BLNK, BLTP1, C15orf62, C9orf152, CARD11, CCN1, CD59, CDCP1, CES4A, CLEC4A, CLEC4E, CMTR2, CNN3, CXCL2, CXCL8, CYB5R5, CYP4Z1, ELMO2, FAT2, FOSB, FSTL3, GAST, GNLY, GPD1, H1-5, HBEGF, HILPDA, HPGD, HYAL2, IL1R1, KCNK10, LASP1NB, LATS2, LIMS1, LONRF3, LPAR5, MAP3K1, MC1R, MXD1, OASL, PGM5, PLSCR1, PNP, PPP1R36, PTPN7, PUS10, PXDC1, RCBTB2, RPA2, RRH, S100A12, S1PR3, SH3RF2, SKI, SLC44A3, SNTB2, SPTSSA, ST3GAL6, SYNDIG1, TBC1D8, TCTA, TES, TLCD3A, TLR6, TNFRSF13C, TSPEAR, TSSK3, TUBA3D, ZBTB5, ZNF142

Column: fcag264_supplementary_data.pdf-68-TCEANC
Genes (81): ACTRT3, ACY3, ADRB1, ARG1, BCL6B, BIRC3, C11orf96, C14orf39, C17orf107, C1R, CA12, CABP7, CCDC14, CD109, CEBPD, CHST3, CLDN14, CLK1, COL6A2, COL6A3, CRIM1, CX3CR1, CXCL14, CXCL3, CYP1B1, DNAJB1, DNMBP, DRAXIN, DUSP2, EGLN3, EIF1, EOGT, ESR1, EXOC3L1, FABP5, FREM1, GAL3ST4, GCHFR, GIMAP8, GJA4, GPR27, H3-7, IRF8, ITGB7, ITM2A, KCNN4, KLF6, LAMC1, LPXN, LRRC17, LRRC3, MAPK4, MKI67, MMP8, MX1, NEDD9, NPR1, OCA2, OGA, PLA1A, PLAGL2, PLAUR, PLIN2, PTP4A1, RASAL3, RHPN2, SERPINE1, SGO2, SLC26A3, SLC2A3, SMURF1, SPHK1, SPN, SUV39H2, SYK, TAGAP, TEX44, TMEM119, TNFRSF11B, TYMP, UROS

Column: fcag264_supplementary_data.pdf-69-LINC01257
Genes (79): ANKRD34B, APCDD1L, ARHGAP22, ARHGAP24, ARSJ, BCL11A, BIK, CACNA1S, CAPG, CD4, CD93, CLEC18B, CLK4, COQ5, CRLF3, EIF4E1B, ERVFRD-1, F11R, FABP4, FRMPD3, GAN, GCH1, GCNT3, GPX3, GRM4, GTF2E1, IFITM2, IGSF9B, IL7R, INPP5D, JARID2, KCNJ14, LACTB, LGALS3, LHFPL7, LINGO3, LPCAT2, LTB4R, MAPKAPK5, MGME1, MIDEAS, MKRN2OS, MMD2, MMP3, NAMPT, NMB, OR1D5, OSGEPL1, OXTR, P2RY2, PLEKHG4, PTCRA, PTPN9, REN, RERGL, SAT1, SCIN, SLC22A8, SLC6A20, SMTNL1, SOWAHC, STAP2, STARD13, STAT3, SUCNR1, SYCE2, TAGLN, TBX15, TEAD4, TINAGL1, TLR10, TRPC5OS, TSPAN9, TTN, UAP1, VIM, YBX3, ZMYND15, ZNF233

Column: fcag264_supplementary_data.pdf-70-SORCS3
Genes (80): ABCB4, ACP5, ACTA1, ADCY7, ADRA1A, AGO2, AQP9, ATF3, BTBD18, CD74, CDNF, CFAP99, CHRND, CLEC2D, CLEC5A, CPS1, CR1, EGR1, EXOC3L2, GBP5, GIMAP1, GRID2IP, H3-3B, HCAR2, HKDC1, HMCN1, IFI35, IL4R, INHBA, ISLR2, KIAA0408, KIF15, LIPC, MAF, MAOB, MCL1, MIDN, MPZL3, MS4A15, MTBP, NFKBIA, NFKBIZ, NLRP3, OR10A2, PGC, PINLYP, PLPP4, PPDPF, PPP1R15B, PPP2R5B, PRIM2, PRPH, PRSS23, PTRHD1, RAB40A, RGS2, SEC24D, SELP, SHLD1, SLC2A9, SLC5A5, SPNS3, SPP1, TENT5C, TH, THBD, TNFRSF1A, TNFSF9, TRPM5, TSC22D1, TUFT1, TYRP1, VIP, WASHC2C, WEE1, YAP1, ZNF211, ZNF285, ZNF491, ZNF726

Column: fcag264_supplementary_data.pdf-148-Gene
Genes (5): NFKB2, OAS1, REL, RELB, TICAM1
